Gene lists read by software from the paper's tables and supplementary files (Rummagene). Names were converted to human gene symbols, whatever the organism studied; row order is not kept.

Genes (14): CD6 PLEKHM1 IL7 LTA CXCL9 IL12B TNFSF14 IL10 IL15RA CCL3 CCL4 MMP10 CCL11 CD40
Column: v1.xml-TABLE_3-Protein

Paper: PMC7770008
